Paper: PMC11765990
Source: Rummagene, which extracts columns of genes from supplementary tables. Genes are given as human symbols even where the study used another organism, and not in the table's order.

Column: ijms-26-00589.nxml-Table_1-Gene
Genes (10): CYP2B6, CYP2C9, CYP2D6, CYP3A4, CYP3A5, F5, HLA-A, HLA-B, SLCO1B1, VKORC1

Column: ijms-26-00589.nxml-Table_2-Gene
Genes (9): CYP2B6, CYP2D6, CYP3A4, CYP3A5, F5, HLA-A, HLA-B, SLCO1B1, VKORC1
